Paper: PMC9213413
Gene lists read by software from the paper's tables and supplementary files (Rummagene). Names were converted to human gene symbols, whatever the organism studied; row order is not kept.

Column: 41598_2022_Article_14522.nxml--Gene
Caption: Four patients with ALPS were screened—2 had a germline FAS gene variant; **1**  Variant detail of patients with various IEI and corresponding flow-cytometry resultsBTKCYBBNCF2CYBARAG2RAG1ADAJAK3IL2RGITGB2ATMWASDOCK8 deficiencySTAT3IFNGR1IL12RB1GATA2FASCD40LGCD40
Genes (19): STAT3 ADA RAG2 ITGB2 NCF2 CYBA RAG1 FAS IFNGR1 ATM GATA2 IL12RB1 CD40LG CYBB IL2RG CD40 JAK3 BTK WAS

Column: 41598_2022_14522_MOESM1_ESM.docx-0-Name
Caption: Supplementary Information
Genes (44): C1QC IL2RG DOCK8 LRBA LIG4 AICDA FASLG CFP WAS RAG2 GATA2 IL10RB CFH C1QA CYBB BTK ADA STX11 IFNGR2 CYBA C1QB CD40 RAG1 IL7R NCF2 FOXP3 ICOS PRF1 CTLA4 NCF4 NCF1 IL10RA IFNGR1 AIRE IL17RA ATM STAT3 CD40LG STAT1 IL17F JAK3 ITGB2 FAS IL12RB1
